Paper: PMC10829247
Source: Rummagene, which extracts columns of genes from supplementary tables. Genes are given as human symbols even where the study used another organism, and not in the table's order.

Column: 12991_2024_491_MOESM1_ESM.docx-0-node1
Genes (39): APP, BCL2A1, CD40, CD63, CDC25B, CREB5, CTBP2, CTSD, DDIT3, DLL1, DUSP1, E2F3, FAS, FOS, FOXO3, FZD3, GAB2, GADD45A, GADD45G, GSTM1, HSPA1A, HSPA6, IFNAR1, IL6, IL6R, INHBB, ITGA3, LMNB1, MAP2K4, MAP3K3, MKNK2, PAK1, PALLD, PKN2, PMAIP1, RALB, TNFRSF10C, TP53, VEGFA

Column: 12991_2024_491_MOESM1_ESM.docx-0-node2
Genes (37): CD40, CD63, CTSD, DDIT3, DLL1, DUSP1, E2F3, FAS, FOS, FOXO3, FZD3, GAB2, GADD45A, GADD45G, GSTM1, HSPA1A, HSPA6, IFNAR1, IL6, IL6R, INHBB, ITGA3, LMNB1, LPO, MAP2K4, MAP3K3, MKNK2, PAK1, PKN2, PMAIP1, RALB, THEM4, TNFRSF10C, TP53, TRAF4, VEGFA, WNT7A

Column: 12991_2024_491_MOESM1_ESM.docx-3-Name; 12991_2024_491_MOESM1_ESM.docx-10-Name
Genes (10): CD40, DDIT3, DUSP1, FOS, FOXO3, IL6, MAP2K4, PMAIP1, TP53, VEGFA

Column: 12991_2024_491_MOESM1_ESM.docx-4-Name
Genes (10): CD40, CTBP2, FOS, FOXO3, GADD45A, IL6, MAP2K4, PMAIP1, TP53, VEGFA

Column: 12991_2024_491_MOESM1_ESM.docx-5-Name; 12991_2024_491_MOESM1_ESM.docx-6-Name; 12991_2024_491_MOESM1_ESM.docx-9-Name
Genes (10): CD40, DDIT3, DUSP1, FAS, FOS, FOXO3, IL6, MAP2K4, TP53, VEGFA

Column: 12991_2024_491_MOESM1_ESM.docx-7-Name
Genes (10): CD40, DDIT3, DUSP1, FOS, FOXO3, HSPA1A, IL6, MAP2K4, TP53, VEGFA

Column: 12991_2024_491_MOESM1_ESM.docx-8-Name
Genes (10): CD40, DDIT3, DUSP1, FAS, FOS, FOXO3, HSPA1A, IL6, TP53, VEGFA
